Gene lists read by software from the paper's tables and supplementary files (Rummagene). Names were converted to human gene symbols, whatever the organism studied; row order is not kept.

Genes (79): MICAL2 RUNX1 COXFA4L3 CETP TMEM38B MGP PM20D2 CTSS TMEM233 TAP1 STAT1 TGM4 TAP2 CLOCK ZNFX1 PDE4C IRS2 CISH NCF4 CD79B CCL19 PLA2G15 FBXO32 CHAC1 BMF SQSTM1 CPEB4 CD74 ACOX2 BMAL1 GREM1 ETV7 DNAJB5 PER3 CRTAM SESN1 COL4A6 FBXO30 BHLHE40 KERA CD274 FGFR2 EPSTI1 JCHAIN RGCC SLC25A29 PTPRC SLC25A25 PFKFB3 OASL METTL6 TRIM25 GRB10 CNTFR CEP85L HCLS1 HSDL2 SDK1 TRIM7 YEATS2 MOV10 POU2AF1 ASNS SPI1 PLD4 NFIL3 SLC25A42 ITGB2 ULK1 IRF7 KLHL38 CALHM6 PER2 RSAD2 IRF1 GZMA NR1D2 ASB2 PRTG
Column: Table_1.xlsx-Sheet1-Unnamed_1
Caption: The results of DEGs are presented in Figure 1 and **Supplementary Table 1**  Click here for additional data file

Genes (6): CCL19 PER3 BMAL1 FBXO32 ASB2 POU2AF1
Column: fvets-08-663988.nxml--Genes
Caption: selected DEGs (top 30 upregulated and 30 down-regulated genes) are presented in Tables 4, **5**  The 30 most down-regulated differentially expressed genes in the broiler chickens fed Enteromorpha polysaccharides compared to control groupa-CHAC1PER3FGFR2SLC25A25NR1D2DNAJB5TMEM38BBHLHE40TRIM7COL4A6HSDL2CNTFR

Genes (12): TRIM7 TMEM38B CHAC1 SLC25A25 BHLHE40 PER3 CNTFR FGFR2 DNAJB5 COL4A6 NR1D2 HSDL2
Column: fvets-08-663988.nxml--Gene_name

Paper: PMC8085336
